Paper: PMC7464732
Gene lists read by software from the paper's tables and supplementary files (Rummagene). Names were converted to human gene symbols, whatever the organism studied; row order is not kept.

Column: cancers-12-02021.nxml--Gene_Category
Caption: and MRE11A. The changes in gene expression reported in the literature are summarized in **Table 2**  Non-exhaustive list of gene expression changes in cells incubated with GNPs. Upregulated and downregulated genes are highlighted in green and red, respectively. When data are available in the publications, fold change is reported in the tableCell cycleCDH145CDKN2BCDKN2CFBX04HsT17299MAD2MCM2MCM5MCM6MEF2CRPA1SESN1Cell death (apoptosis)CASP7MCL1Cell proliferationACTN1ICAM-1MMP-9PIP5K2BTUBB2ADNA damage signalingATLD/HNGS1ATMAT-V1/AT-V2BRCA1CHEK2Hus1MRE11AMSH3RAD9ARAD21RAD51RBBP8REV1Oxidative stressFTH1GSTM3HMOX1JUNBMT1XNF1XOSG1N1PRDX1SOD3
Genes (34): ACTN1, CCNB2, FTH1, RAD9A, MMP9, HMOX1, MCM2, SESN1, MRE11, PIP4K2B, RAD21, MCM6, CDKN2C, RPA1, GSTM3, CHEK2, MCM5, RBBP8, ICAM1, CDH1, MSH3, CASP7, SOD3, MEF2C, CDKN2B, REV1, TUBB2A, JUNB, MCL1, BRCA1, ATM, RAD51, MT1X, PRDX1
